Gene lists read by software from the paper's tables and supplementary files (Rummagene). Names were converted to human gene symbols, whatever the organism studied; row order is not kept.

Genes (7): ACTB ALB CYP1A1 CYP2B6 CYP3A4 HNF4A PTGS2
Column: JCMM-23-5920-s001.docx-0-Gene_name
Caption: TouchTM Detection System (Bio‐Rad, CA). The primer sequences were listed in Supporting information: Table **S1**  Click here for additional data file

Paper: PMC6714226
